Paper: PMC3003851
Source: Rummagene, which extracts columns of genes from supplementary tables. Genes are given as human symbols even where the study used another organism, and not in the table's order.

Column: OJO-3-51.nxml--Gene
Caption: At least 16 POAG-associated genes have been reported from association studies [**Table 4**]  Associated genes for POAG[93]AGTR2APOECDKN1ACYP1B1EDNRAGSTM1IGF2IL1BMTHFRNOS3NPPAOCLMOPA1TAP1TNFTP53
Genes (6): FOXC1, FOXE3, LMX1B, PAX6, PITX2, PITX3

Column: OJO-3-51.nxml--Gene_symbol
Caption: At least 16 POAG-associated genes have been reported from association studies [**Table 4**]  Associated genes for POAG[93]AGTR2APOECDKN1ACYP1B1EDNRAGSTM1IGF2IL1BMTHFRNOS3NPPAOCLMOPA1TAP1TNFTP53
Genes (15): AGTR2, APOE, CDKN1A, CYP1B1, EDNRA, GSTM1, IGF2, IL1B, MTHFR, NOS3, NPPA, OPA1, TAP1, TNF, TP53
